Paper: PMC10530397 (part 2 of 2)
Gene lists read by software from the paper's tables and supplementary files (Rummagene). Names were converted to human gene symbols, whatever the organism studied; row order is not kept.

Column: NIHMS1920512-supplement-7.xlsx-Sheet1-Unnamed_1
Caption: have significantly higher distributions in the nucleus, while 39 have lower distributions (Figure 2B; **Table S5**)
Genes (125): PLIN3, HCFC1, YTHDF1, UBQLN2, TOX4, FLNB, MEF2D, HECTD1, GMEB1, JUNB, NEDD1, GMPR2, NRBP1, PLEKHA5, CFL1, TAB2, ZNF687, SCYL2, PDLIM7, CUX1, NUP153, PTPN12, SPEN, EMSY, UBAP2L, GMEB2, SEC24B, BRD8, EEF2, WNK1, CNOT4, RGPD3, RBM27, TAB1, RANBP1, LAGE3, SLC6A14, LMO7, SIX4, SMG7, NCOR1, ATF7IP, NCOA3, EMD, TAF4, ANKHD1, ATXN1, SLC30A6, IRS1, PRMT1, EPRS1, KLF4, YTHDF3, TAF9, SEC16A, ZHX3, EP400, PRRC2C, ANKRD17, ZFR, BPTF, FITM2, MED15, FOXK1, STAM2, ADRM1, GPKOW, POGZ, LDB1, OGA, ZC3H14, MAVS, RPRD2, HTT, EIF4G1, AHNAK, ZFYVE16, PRRC2B, WAC, DPYSL2, GTF2I, ATF7, YIPF3, SYNPO2, GATAD2B, SUPT6H, LMNA, ZNF148, SAP30BP, KDM3B, FOXA1, GNB2, CBL, NUFIP2, FAM120A, PHC3, TNRC6A, PUM1, FNBP4, SRRM2, SETD1A, CAMSAP3, STAP2, GABPA, QKI, TLE3, RBM14, FIP1L1, HSPB1, LIN54, TANC2, MLXIP, GSTM3, ARNT, GATAD2A, VDAC2, NUP214, UBAP2, ZHX2, MIDEAS, GRHL2, NBEAL2, CIC, AGFG1, NUMA1

Column: NIHMS1920512-supplement-8.xlsx-Sheet1-Unnamed_1
Caption: the same protein were used to calculate the ΔD value for every modified protein (**Tables S6**)
Genes (1750): MICALL2, RMDN3, MBD3, COG5, EPS8L1, NOL9, ARHGEF10, PRPF38B, MTDH, SBF1, KDM5C, KMT2A, NCBP3, CCNK, PGM5, DPYSL2, HSP90AB1, PPP1R7, ITGB1BP1, TTF1, MON2, KMT2C, REEP4, RBM14, PPAN, NHSL3, MICALL1, NMNAT1, RAF1, INTS1, ZC3HC1, AKAP17A, PNPO, CHAF1B, FAF1, PHB2, AKTIP, HERC1, RPS6KB1, POLDIP2, VCPIP1, EPB41, OSBP, FLYWCH2, VPS26B, RFFL, JPT1, BCKDK, WDHD1, FYTTD1, EIF2AK2, WBP11, ANP32B, CD44, WDR55, VAMP8, PWP1, SNX17, CIT, TADA3, STK26, PPP1R3D, NOP56, TOP3A, ERLIN1, PCBP2, GATA3, ARHGEF12, MAP3K7, GIGYF1, GGA3, ARFIP1, CCNYL1, ZC3H7A, DEPTOR, CXXC1, ZYX, SIN3A, SON, ASCC2, TSLIG2, LRATD2, TSC22D4, TRA2B, STOML2, ZNF609, CNKSR1, WDR44, AHSG, SETD1B, LENG1, EXOC4, MYH14, TRIM37, RNPS1, GATAD2A, YWHAQ, USP4, ACLY, PRRT3, DMXL2, ADNP, MAVS, PNN, SLC38A1, PELP1, RBM5, MED12, COIL, SMARCC2, TOX4, GTF3C1, ATXN7L3B, FZD6, BCAP31, ACTR10, MIA2, FASN, KAT7, BRIP1, CBX1, BET1L, SYTL4, CCP110, ZNF629, RAD23A, SACK1B, KRI1, CLASP1, LNPEP, RPS6KA3, BBX, ZFR, MAP1S, RPL34, CRIP2, THOC1, WNK1, PNISR, ATP1A1, MAP4K5, DDX51, SF3A1, MAPRE2, PSIP1, NRDC, BCL2L12, PDHA1, PALLD, HSPBP1, ADAM17, PRKAA1, KIF1C, AAK1, FOXK1, PRPSAP1, PRKD2, RPL18A, RBM6, SSRP1, PPP6R3, POLA1, PRKAB2, AMPD2, CCNY, KDM2A, PKN2, PKM, EML1, S100A13, KCNAB2, STK11, PBXIP1, TERF2IP, BRD9, SYAP1, CPSF6, RPL37, MTFR1L, TFIP11, ARPC5L, ATP2A2, PHF3, TLK2, SLC25A46, PPIP5K2, DKC1, EIF3M, WIPF2, MCRIP1, ZNF622, IQSEC2, LAMTOR1, TACC1, TMEM26, PTDSS1, THOC2, RIF1, MEPCE, MDC1, SYNE2, NUFIP1, ZC3H15, BAG3, PDLIM1, HNRNPC, KAT6A, COBLL1, PSMD2, NUCLEOLIN, DNAJC1, BRAP, VGF, PHACTR4, MINDY1, DDX46, NBEAL2, USP14, PHF14, VPS13D, STARD3NL, EI24, EFHD2, REEP3, EPB41L1, SCYL3, ALAD, CDK7, CTAGE15, SZRD1, MIGA2, SNX12, PCF11, ZC3H14, HECTD1, ARL6IP6, NXF1, PCBP1, SMG1, TRIM3, L3MBTL2, PPM1H, PGM1, RPLP1, ROCK1, SNX3, ESRP2, HLCS, NRAS, MAP4K4, TLE1, NAA30, CCNT2, GABARAPL2, RELA, SRSF6, ZCCHC8, MISP, TANC1, SSR3, RBM15B, ABCF1, NGDN, SRC, CAST, HNRNPD, ARHGAP35, UMPS, CARMIL1, CACTIN, PKP4, PPP1R12A, DYNC1LI2, HABP4, PPP1R13L, NCK1, PPIG, CHD3, HMCES, PHC3, GPN1, UCK2, PLCB3, ERC2, HNRNPL, ADGRG6, YRDC, PATL1, SMARCA4, CANX, NCAPH, CAMSAP2, TBC1D2B, RBM27, DBNL, DCP1A, SLU7, GTF2F1, EHMT2, TFAP2A, STRIP1, ZNF800, TTYH3, SART1, ERBIN, PFKFB2, CDK1, RARA, USP15, PRCC, KLF4, C12orf43, ARAF, C11orf52, PLPP6, PACSIN1, SAR1A, NUMA1, ZNF217, ZMYM2, AJUBA, CCT4, EHHADH, CD2BP2, WIPI2, KPNA3, MYO6, RBSN, PYCR2, CHD2, VDAC2, CCDC85C, ZZEF1, APEH, GTF2I, SETD1A, SUN1, NOPCHAP1, RRM2, SUPT5H, ABCC1, TRAPPC14, TOPBP1, USP6, RANBP2, LMNA, YY1, NOP58, SLC33A1, PRKRA, CIC, WDR81, TRAM1, NAB2, EIF5B, CARD19, VCL, PDCD4, CRKL, EIF3D, SLC44A2, VAV2, ARHGAP27, SCFD1, PPIL4, RB1, BLOC1S3, MAP3K11, SRSF9, AFF4, USP16, HTATSF1, ZNF830, PCYT1A, DDX20, PRRC2A, LENG8, RPS6KA4, PACS2, GSK3A, TAOK3, MYH10, AMFR, RPS26, SLC27A2, SDAD1, SLC9A1, EIF2A, ARFGAP2, RAB31, TIMELESS, EPRS1, PRRC2B, PPFIA1, ABL1, PAK2, ECSIT, RAB14, UBXN7, HMOX1, URI1, FCHO2, CSNK1D, NUP35, SRSF5, THRAP3, RECQL5, TPD52L2, TRAFD1, MBOAT7, KIF20A, CHAF1A, PLCG1, OPLAH, NR2C2, AIFM1, ARK2N, ZBTB7A, CWF19L1, SFSWAP, EEF1B2, DHCR7, EPPK1, DIP2B, ALG3, TMF1, TACC3, BAZ1A, CBL, ZNHIT6, ZC3H13, RBMX2, CCDC86, PSMD11, MKI67, ELL, CALU, PHF10, MAP2K4, SEC16A, KLC2, KDM1A, SRRM1, APIP, TFAP2C, SETD2, AKT1S1, BRPF1, DIDO1, ZKSCAN1, HNRNPU, DHX16, SCAMP3, CUL4A, ADAT1, SRSF11, TPR, JMY, SMG9, NOP2, SGPP1, MOCS3, SRRM2, NAF1, MAP2K2, INTS3, POF1B, UBR5, WDR20, FTH1, NT5C2, BCKDHA, TAB2, MARCKS, RCC1, CNBP, SCRIB, RBM8A, KLC3, TMPO, EZH2, PTPN12, RNF20, USP32, GPRC5C, TRIM24, TCEAL4, PGRMC1, PDCL, FBL, HADHB, LCK, PDE8A, PARN, USP8, PARD3, PEBP1, GNA13, AKAP11, HNRNPUL1, SUCO, ZC3H18, RPP38, LMO7, DTNA, TOP2B, DNTTIP1, DUS1L, GNL1, PAXX, INPPL1, VAPA, PPP4R2, AAAS, CDK2, MRPS28, FLNA, DDI2, BCAS1, POR, EHBP1L1, ANKLE2, CTNNA1, BPTF, TEX264, BRD8, PRRC2C, ILF2, BAIAP2L1, IRF2BP2, CDK11B, TBX2, SACK1H, KIAA1671, KPNA2, UBE4B, VPS50, RPRD1B, TP53I11, XPO4, SPAG1, PLEKHF2, UBAC1, ARRB1, UFL1, SNX1, PDPK1, RCOR3, AKAP1, PI4K2A, DTNBP1, PFKL, THUMPD1, STAT3, PI4KB, ARHGAP12, SNIP1, MARVELD2, CLNS1A, CDC40, LEMD3, MOB1B, HSPA4, SCAMP2, OTUD7B, FKBP4, SKIC2, HMGXB4, FAM91A1, PAWR, RFC1, ATP2B1, YTHDC1, ACACA, EIPR1, GRN, ANKRD52, XRCC1, DLGAP5, PSMA5, SNX2, GOLPH3L, SMC3, HNRNPH1, PALS1, SF3B2, BIRC6, NUFIP2, NONO, KDM3B, OSBPL8, CDK16, SAAL1, SEC31A, MACF1, MRTFB, SENP3, CCDC137, DBR1, BCR, NSRP1, MAPK14, ELOA, KLC1, EEIG1, UTP18, PREX2, SNTB2, AKAP8L, MED19, ATXN1, LARP4, LRWD1, RAB1A, SGTA, APTX, USP34, PSMG1, ANKIB1, CBX5, CXorf38, SVIL, GMPS, NEBL, DAXX, CELSR1, TRIP11, DDX41, SAMD1, AP3B1, KNOP1, SLC12A7, METTL16, UNG, MTMR12, ERMP1, MED13, TRIP12, RNF223, LUZP1, KRT8, RALY, TJAP1, MYH9, MEF2D, SRGAP2, PACS1, ARHGAP1, ATRX, MON1B, IQGAP1, EEF1G, CIRBP, SLC7A2, STRN3, AFDN, EMD, RPS3A, NCKIPSD, HNRNPA2B1, MADD, TPRN, IRF2BPL, NECAP1, STARD10, CNOT2, RPS6KA1, PTPN2, DTX3L, WIZ, STK10, HNRNPK, S100A9, MDH1, SPATS2L, HMGA1, C1orf35, SLC9A7, BAZ1B, WWP2, SYVN1, GAPDH, ZC3HAV1, HID1, BRF1, CHMP2B, SREK1, THOC5, IGF1R, DNAJC2, OSBPL1A, RPL23A, CDK12, MCRS1, DMXL1, SLC4A7, SASH1, NFATC2IP, MAGED2, MAST4, C2CD5, BCAS3, RBM7, WRNIP1, TRIM25, PRPF40A, CENPU, HSP90AA1, YWHAE, CTPS1, OSBPL11, LARP4B, PGM2L1, EIF2B5, UHRF1, TPI1, HELZ, RAB11FIP1, GTF3C3, NHERF1, UBTF, ERC1, BAP1, PTPRF, LYSMD2, RTN4, DCAF1, GPATCH8, ULK1, TMEM11, BRD3, CHMP7, COPA, ZC3H8, SPAG9, SORBS3, PBDC1, ZNRF1, HDLBP, NUP88, NEDD4L, ARFGEF2, KDM5B, ALKBH5, CDK9, ARMCX3, VCP, TARS1, ZNF185, RBL2, U2SURP, TBC1D9B, HDGF, INTS10, POLR3C, FXR2, SET, HDAC2, POLR2A, MAP2, KTN1, HMG20A, HSPA5, IKBKB, XPC, ZNF263, ARL6IP4, OSBPL10, UBE2J1, CSNK2B, MAP7, TTC7A, CLK3, FHOD1, DFFB, MUC1, NDUFV3, DDX23, S100A11, PRKAB1, ADCY9, UBAP1, RPS6KB2, PGM2, RBM25, HADHA, ABI2, RABL6, PHF2, CTNNB1, YWHAZ, KIF4A, PML, SMARCA5, RALGAPA2, PIP4P1, PIP5K1A, YBX1, INTS12, KRT18, CHAMP1, ATG16L1, PGRMC2, ATG9A, LZTS2, GTF3C2, DNAJB1, TFAM, PUM2, PRKACA, PLEKHA7, RAB9A, METTL14, CDC42BPG, TBC1D10A, AKAP10, EML4, SCD, NDRG3, TRIM2, MYBBP1A, PSEN1, RNF31, CCDC117, CDKN1A, RPS6KA5, TP53BP1, NEDD4, MTOR, PCIF1, RRP15, ECT2, MPHOSPH8, SRSF10, UFD1, PPP1R11, WFS1, SYMPK, INF2, NCOR2, SYTL2, ENPP1, SLC15A4, BCLAF1, ZNF638, GIPC1, NFATC2, DCAF5, PLXDC2, KIF21A, DDX24, DNAJA1, ATG2B, FAM234A, SND1, MINK1, SKP1, TJP3, NUP155, STC2, SUDS3, C19orf33, HBS1L, NAA10, SLC39A7, ATP13A1, AGAP1, ANK3, SRSF2, CSDE1, HECTD4, ARHGEF7, TEX10, ERCC5, DENND1A, MCM4, TC2N, ADD1, HP1BP3, TCEA1, MSH6, CNOT12, SIRT6, MIOS, STX16, CCDC50, ZFYVE19, ZHX3, ELAC2, TJP1, TOP1, C9orf78, ELF1, EPS15, RBBP7, PAK4, LSR, GMPR2, LIMA1, EPS8, GDI2, HUWE1, ITSN2, STK11IP, TAOK1, TBC1D9, STIP1, CTTN, RREB1, GOLPH3, DNAJB2, CDK13, ETV3, CCDC9, CC2D1A, PI4KA, POGZ, SHROOM2, TMEM185A, TBC1D10B, WDR59, CD2AP, EIF3J, WASHC1, MYO18A, FRYL, USF1, DPF2, NOB1, SCAMP1, HNRNPA3, NME1, ELAVL1, EVPL, LUC7L, RPS2, G3BP1, KIF1B, CLN3, CERS2, TJP2, EVL, PHF6, PRPF3, BCL2L13, KHDRBS1, GOLM1, GNAS, GPRC5A, NCOA5, SCAF4, ZNF860, PKP3, GGA2, MPZL1, BRAT1, RPL6, PPP1R10, LLGL2, LEO1, GRHL2, PLCD3, SEC23IP, ATG2A, TRMT1, CPNE3, GPSM2, DCDC2, GMIP, GPALPP1, SIN3B, NOLC1, ARMC10, SMC4, TBC1D23, CHD6, RSL1D1, PPHLN1, BMP2K, SH3BP5, PGM3, FOXO3, TOMM70, PTK7, UGDH, TARDBP, CEP170, ZNF318, NOS1AP, POLR1D, WTAP, TLE3, SRP68, PFKM, EXOC7, FLII, POP1, GREB1, ABCC3, SLC30A6, MAGI1, CERT1, NT5C, CUL4B, AP1G1, PATJ, CAP1, NKRF, CAP2, IWS1, DDX17, TAF4, LASP1, IRF2BP1, REPS2, CGN, CKAP4, KIF15, CTTNBP2NL, SRRT, PPME1, PEX14, SAFB, CDKN2AIP, ZRANB2, ASMTL, PFKFB3, SMN1, HEATR5B, HDAC1, SRSF3, NECAP2, H1-0, SCML2, CABIN1, DSP, SLC39A6, CMTR1, NOMO1, TRIM33, NCOA3, COPB2, RIOK2, EPS15L1, TMX2, CDK18, SRPK1, CCM2, PACSIN3, ARID4B, CAMSAP1, CTU2, CCZ1B, SUPV3L1, CDS1, CLEC16A, AP3D1, VIPAS39, NMT1, HACD3, SMARCC1, MREG, KRT19, GOLIM4, QSOX1, RNF213, RPL31, FNBP1, BORCS6, RAB3GAP1, API5, RSBN1, PRKAA2, CNNM4, CLDN4, H1-10, HCFC1, STK3, RGPD3, SNRNP70, NPM1, RBBP6, GPHN, SETD5, CHD4, SAP30BP, NCAPG, RING1, RPS6, EDC4, ARHGEF5, TEX2, CHD8, GOLGA4, CTR9, ARID3A, CCDC6, NIPBL, PRPF31, HARS2, WDR11, ZNF512B, YAP1, NFKB2, SHTN1, CCDC25, ADAR, CLASP2, IQGAP3, TSC2, IP6K1, FOSL2, JUP, LAD1, PARVA, VAPB, NUP153, SLAIN2, MCMBP, HSF1, PRKAR2A, UBAP2L, VDAC1, LPIN3, HDGFL2, MACC1, RABEP1, SERBP1, KIAA1143, LBR, RIPK2, RRAGC, MGMT, LRRFIP1, PSMF1, MPG, HIRIP3, SPTBN2, USP39, OCIAD1, SLC6A14, FNBP1L, PCDH1, STK39, H2AX, SRCAP, MARK3, CDC16, LMNB1, SUPT16H, MTMR6, ATP6V0A2, GPI, DNM1L, ARHGEF16, TUBA1B, EDC3, HMGN1, SCAF8, UCKL1, SLBP, SNRNP200, TRPM7, STBD1, ZSWIM8, BICD2, APC, ATF7, PIK3C2A, EIF2B4, UCK1, BAG6, EIF3A, NUP107, USP10, KLC4, SEC62, NAA38, BRD7, FLCN, TBC1D5, GOLGA5, UNC13B, PHF8, PRKCI, ARCN1, IARS1, SCRN2, CEP43, USP36, NUP214, CPD, EIF4ENIF1, OSBPL5, XRCC6, SYNJ1, DTD1, RSBN1L, U2AF2, ASAP1, PSEN2, RSRC1, PPM1D, RABEP2, TACC2, EML3, CETN2, TBC1D15, KIF23, GPATCH4, GGCX, WASHC2A, HSPH1, EDF1, MAPT, ATXN1L, SMG8, PSMA1, FKBP15, IQSEC1, INTS6, ALDOA, SPECC1L, PFDN2, EIF4G2, PPL, CSRP1, MCM3, ZMYM4, DENR, KIAA1217, SLC12A2, PKN1, WEE1, GLYR1, RPL13, C1orf226, H1-4, BOD1L1, MYEF2, MORC2, KIDINS220, MARK2, PLEKHA5, RBM17, DST, SULT2B1, CLDN3, RAD23B, RBM12B, FOXP4, RPP25, AHCTF1, GYS1, CUX1, RAN, MAPK3, DNAJC17, VPS4B, EPN2, SEC24B, TERF2, TDRD7, DDX55, PTTG1IP, CHCHD3, RRBP1, MOCS2, PPP1R18, RCOR1, TBC1D30, MPHOSPH6, EPS8L2, GTF2F2, KIF11, CDS2, RETREG2, SIRT2, MLF2, SF1, RPL29, GPRIN1, TOR1AIP1, TFRC, CPSF2, CEP170B, KHSRP, EP400, BABAM1, STAU1, TMX1, BLVRA, CDC27, CASKIN2, DCP1B, ING5, CRACDL, CLK1, SPTAN1, EEF1D, RSRC2, NF1, KCTD10, IGF2R, TRA2A, PLEKHA6, MFAP1, TOM1, NFIB, HSD17B4, LIG3, SSH3, CTNNA2, RAD18, BACC1, PTPN1, CSTF3, LUC7L2, EEF2, GOLGA2, WDR43, SDE2, PRPF38A, AHNAK, PPP4R3A, RBM10, EEF2K, GLCCI1, JUNB, PURB, NECTIN2, DDB2, SPEN, NPDC1, FOXA1, ZNF362, LARP1, UBL7, AKAP13, CASK, PRUNE1, RBM26, GFPT1, ZNF703, DOP1B, MAP7D3, SPECC1, PRKCD, SLC35B2, CDC42EP4, ATF7IP, GORASP2, SAMHD1, FLNB, CPSF7, SUB1, ARHGAP36, USP40, SH3BP1, LPIN2, NUF2, USO1, TMCO1, DNMBP, YAF2, DOCK7, H1-3, MEN1, TPD52, SSB, SH2D4A, RPL24, ERBB2, PUM1, TPX2, ARGLU1, TXLNA, NOC2L, PAN3, RBM42, LYN, SLF1, MED1, WDR37, RAVER1, CDC42BPB, PDLIM2, ATP5F1B, LEMD2, LSM12, HNRNPUL2, PPP1CC, TGOLN2, PSMD8, ENSA, SOS1, PDLIM5, NFYA, PLEC, DNM1, COPS8, RNF4, MATR3, SF3B1, POLD3, DLG5, F11R, MACO1, ATN1, RRAS2, WDR77, WAC, TOP2A, PTGES3, ARID4A, SETD3, NUP98, MFF, FAM133B, MCM2, MLPH, NFKB1, VIRMA, PREX1, RALBP1, DDX3X, PGR, RPS3, CD276, SYNPO2, SQSTM1, NELFA, NAP1L4, RAB10, TRRAP, TMEM245, NBAS, RAD9A, MECP2, AKT1, FUNDC2, TMEM192, BCL9L, BCL2L11, WDR4, PA2G4, ATXN2, SRGAP1, ZNF687, AGFG1, SLK, SUPT6H, EXOSC9, CLIP1, MLLT1, UTP14A, DLGAP4, TPD52L1, RIOK1, ZHX2, TANC2, ITPR3, C6orf47, MYO9B, ASAP2, HNRNPM, ARHGAP8, RPL14, CWC22, ACAP2, DOCK6, OPTN, NCOR1, KMT2B, TBC1D1, TLE5, SELENOS, SIRT1, ATAD2, GBF1, TAF12, ARHGAP17, RPL12, ARPC1B, PAXBP1, NSFL1C, MSL1, TRAPPC12, CFL1, ANKS1A, NUDC, SLC4A1AP, POU2F1, PARD6B, LSM14A, ANP32D, DLG1, RETREG3, ZBTB21, STUB1, RABGEF1, XRN2, DYNC1H1, IFNG, STX18, LMNB2, ABI1, ATXN2L, GTF2E2, CLINT1, VASP, KMT2D, SRSF7, PIEZO1, CIRSR, MAPK1, PSMA3, NAP1L1, NANS, NMT2, TRPS1, H1-5, ANLN, SAP130, PDS5B, DMAP1, RBM39, GAPVD1, SEC22B, EMSY, NUP210, GOLM2, PAK1, RPRD2, SYTL5, RRP1B, LRRC47, RAB7A, PRP4K, DOCK5, NMD3, TGFBRAP1, FARP1, SRSF1, TRIM28, STMN1, HS1BP3, PDAP1, EIF4B, CARHSP1, ANKHD1, SERINC1, AKR7A2, LACTB, LRRFIP2, RBMX, PMVK, CLIC3, CTDP1, TAF6, CASP2, SEMA4C, RXYLT1, CLTC, DDX21, CBX3, HSPD1, BAZ2A, DNMT1, UBE2O, GIGYF2, DYRK1A, ZNF326, MTA1, EIF3B, ZC3H4, KIF13B, CDH1, RAPH1, SPTBN1, AAGAB, SURF6, COPE, CHLSN, DHX57, TMEM201, PSMD1, PRKAR1A, ACTL6A, SYT7, RANBP3, NDRG2, SLC1A5, KANK2, CYB561, PPFIA3, ESYT1, MTMR1, ZFP91, ITPRID2, GSE1, TTLL12, PPP1CB, TMCC1, SLC43A2, CAMK2D, ACBD5, CAD, MIDEAS, OTUD4, YLPM1, RGL2, MBD4, FNBP4, TRIM56, REPS1, DFFA, EXOC1, ANKRD17, RBM15, PAICS, MARCKSL1, CCAR2, PRMT6, CDYL, STT3B, PPA2, SYNRG, TCF25, NELFE, RBM33, ARHGEF11, PPP6R1, UBR4, BRD4, BAIAP2, WDR33, FRMD8, PBRM1, CHTF18, NCBP1, PTPRA, ACIN1, KDM2B, IRS1, EIF3CL, EIF4G3, RBM34, PTPN6, ARID1A, EIF4G1, RACGAP1, ARFGEF3, NSD2, PRPSAP2, NSMCE3, MOV10, SCLY, SLTM, HNRNPAB, RALGAPB, OGFR, ILF3, BCL9, DNAJC5, ZMYND8, LRCH1, USP24, HTT, DCAF8, ZNF592, NADK, SAFB2, NFIC, NDE1, NIBAN2, CTNND1, SLC35F2, SRSF4, HSPB1, ABRAXAS1, MAP4, DHX8, FGD4, ARFGAP1, WDR26, NASP, UIMC1, SCAF1, MAPKAP1, NRBP1, HMGCS1, STX4, SNW1, ELP1, PDS5A, LYAR, NSUN2, ENAH, TXLNG, DYNC1LI1, COBL, TCOF1, POLR1A, PHACTR2, SRPK2, BET1, PPP1R12C, SACS, TRAPPC10, RHBDF1, H1-2, FIP1L1, DDX54, CHRAC1, SETX, CDC20, PAPOLA, MAP7D1, RXRA, DENND4C, CCNL1, RAB12, HMGN3, GRK2, PGAM1, RBM12, CAMK2B, CLN6, STIM1, PXN, LARP7, ZC3H11A, ZNF148, NUCKS1, ARHGEF2, LIG1, BCL3, EPN3, SMARCA2, ISCU, VPS4A, SCAF11, HEATR6, ESYT2, FTSJ3, CAMSAP3, TMEM115, G3BP2, SUGP1

Column: NIHMS1920512-supplement-9.xlsx-Sheet1-Unnamed_1
Caption: were used to calculate the ΔD value for every modified protein (Tables S6 and **S7**)
Genes (188): AVL9, HUWE1, GMEB1, RANBP1, LDB1, SRRM2, SEC24B, GPKOW, PTPN23, UBQLN2, SEC24A, PCF11, EEF2, GMPR2, GIGYF2, CRIP2, RB1, CREBBP, ZNF687, GIT2, ARNT, TAF9, MTDH, FIP1L1, LMO7, RREB1, UBAP2L, EIF4G3, ZHX2, FOXA1, NUP153, ZC3H14, YTHDF1, KDM6A, STT3B, HNRNPA1, EP400, NRBP1, CBL, PLIN3, IBA57, PLEKHA5, SUPT6H, TAF6, SLC30A6, ZYX, NFYC, PRRC2B, APAF1, VDAC2, GATAD2A, PAPOLA, PUM1, CNOT2, HSPB1, PRRC2C, NCOA3, SCML2, FITM2, LMNA, KDM3B, NASP, SPEN, EMD, RBM27, VEZF1, FOXK1, ADRM1, CFL1, ZNF281, NUP210, HTT, TMEM165, NCOR1, TRPS1, KLF4, SPART, RRP1B, PCNP, HECTD1, OGA, CNOT4, CUX1, JUND, STAP2, CLIP1, HCFC1, FNBP4, WNK1, GATAD2B, PHC3, MEF2D, LPP, CHERP, TBX2, ZFYVE16, CAMSAP3, CTTN, ANKHD1, CDKN2AIP, EIF4B, ZBTB21, ATXN2L, ATF7IP, GABPA, SAP30BP, MAVS, SON, TOX4, ARID1A, TRIP6, CIC, STAM2, DPYSL2, EIF4G1, MATR3, SETD1A, AHNAK, RBM14, PDLIM5, UBAP2, AGFG1, GRHL2, DDX5, NFIB, TAF4, AKAP8, QKI, MIDEAS, GTF2I, LAGE3, NUMA1, ANKRD17, RGPD3, ARHGEF5, SLC6A14, PTPN12, SCYL2, MLXIP, GSE1, JUNB, BPTF, SYNPO2, PTBP1, PDLIM1, TLE3, MED15, TNRC6A, GSTM3, TANC2, BRD8, VCPIP1, YTHDF3, POGZ, FLNB, TAB1, NUP214, ATF7, IRF2BP1, YIPF3, ZNF148, SIX4, NCKAP1, NUFIP2, WAC, EPRS1, SEC16A, NBEAL2, NCOR2, POM121C, TAB2, RPRD2, IRF2BP2, IRS1, FAM120A, LIN54, GMEB2, XPO1, ATXN1, ZFR, GNB2, PRMT1, PDLIM7, EMSY, ELF1, SMG7, ZHX3, NEDD1

Column: NIHMS1920512-supplement-6.xlsx-Sheet1-Unnamed_1
Caption: significance (p < 0.05) of the distribution difference for each modification site (Figure 2A; **Table S4**)
Genes (1400): EIF3J, ARHGEF12, UBE2O, RBM10, NOB1, CIC, GATA3, TRAPPC12, SYVN1, ACIN1, S100A9, RABL6, AGFG1, NDRG3, SRCAP, PRMT6, SLC33A1, TMEM201, SLC12A2, TC2N, LRATD2, DNAJC17, PRKAB1, SETD1B, PHF2, ASMTL, PLEKHA5, SUCO, OPTN, ARHGAP35, NCOR1, VGF, WWP2, HP1BP3, RETREG2, INTS6, HCFC1, CCM2, FAF1, EIF2A, KIAA1671, PPP1R13L, DNMBP, FNBP1L, EIF4G1, SUPV3L1, CHMP7, LRRC47, ANKIB1, PNN, PARD3, CLIC3, PCDH1, ATP6V0A2, GOLGA5, ASAP2, ZNF318, LRRFIP1, SLC15A4, H1-5, HMGN1, NBEAL2, SIN3B, C6orf47, C9orf78, HUWE1, LRRFIP2, SRSF7, MCM3, TPD52L1, JMY, SLF1, ZFP91, SLC9A1, HMGN3, IRF2BPL, CYB561, GORASP2, SEC31A, BRF1, TRAM1, CTPS1, VAPB, HDLBP, HDGF, KLC1, TLE1, ATXN1, AAGAB, DNTTIP1, MTMR12, NT5C, MREG, PUM2, SELENOS, SRPK2, PSMG1, SCYL3, PML, DPYSL2, CCDC50, USP39, PRRT3, PATJ, TFAP2C, NCK1, NBAS, SSB, TBC1D30, ATG2A, BCAS1, FOSL2, DDX54, OSBPL8, GYS1, PDCD4, SAFB, FCHO2, SRSF11, C2CD5, TRPS1, ATF7IP, TPX2, C12orf43, MRTFB, SLC27A2, TACC2, PAICS, H1-4, NRDC, RSRC2, KIF4A, PAXBP1, POLD3, YAF2, BIRC6, PFKFB2, TMEM245, SF3B1, NHSL3, SYTL5, CLNS1A, RBM34, ACLY, GMIP, APTX, MON1B, MIA2, MED19, SEC22B, ELAC2, TPI1, API5, SURF6, VPS4B, C1orf35, DNM1L, RBM7, ITPRID2, EP400, KMT2A, PRKAR1A, ECT2, INTS1, MAP2, PPP1CB, RXYLT1, CRACDL, USP8, PPIG, BLVRA, KDM3B, METTL16, DHX8, DOCK5, RANBP2, SYNJ1, REEP4, RBM33, FRYL, NPM1, ARGLU1, ZC3H8, DCAF1, CDC40, NF1, KMT2C, PAK4, PAK1, NCAPG, TACC3, RRBP1, MIOS, SRGAP2, KHSRP, CDK11B, UBR5, BCKDHA, C11orf52, SULT2B1, AKAP13, DENND4C, MIGA2, SMARCA2, CCNK, UBAP2L, KAT6A, WIZ, WDR20, CLASP1, EVL, WDR11, SLU7, CACTIN, PPP1R12A, POLR1A, BCL9L, ZNF185, BET1L, PIP4P1, MADD, NUP153, EIF3CL, UBE2J1, NSFL1C, KPNA3, SETD3, AHSG, WDR59, PSMD1, RPL18A, ZC3H7A, FKBP15, RBM39, PREX1, TOR1AIP1, IQSEC1, UIMC1, BCKDK, RBM6, SCAF1, USP16, SAMHD1, EPS8L2, CDC42BPB, DOP1B, RPS6KA4, FRMD8, CDK16, PHB2, NRBP1, RPL23A, LARP1, NUCKS1, RING1, CNBP, BRD8, TBC1D2B, MINDY1, PFKL, PHF14, DIDO1, SAP30BP, AFDN, EIF5B, GAPDH, TCEA1, PDS5B, RANBP3, TBC1D10B, FOXK1, LARP4B, KLC2, RAB3GAP1, ATAD2, PDS5A, ZHX2, TANC1, HEATR5B, SEC62, PPFIA1, GPN1, RSRC1, TRIM56, HSPA4, EPRS1, PDCL, ATG9A, SMARCC2, RPRD2, FHOD1, INTS10, LEO1, CBX5, DDX51, CNOT2, OSBPL11, BAP1, CALU, GIPC1, MAP3K7, KLC4, HSF1, RPL12, COPE, SETD2, SIN3A, DTD1, SLK, RPS6KB1, SORBS3, MARVELD2, NUF2, HSP90AB1, KIDINS220, NFIB, PLEKHA6, PRRC2A, SCAF11, SERINC1, RHBDF1, LZTS2, PPP1R18, BCR, CAMSAP1, TOMM70, EML3, CARMIL1, CLEC16A, POU2F1, SCAF4, EIF4B, TRIM2, PELP1, CBX1, IRF2BP2, KDM2A, USP14, SMARCA4, CAMK2D, RPS6KA1, GATAD2A, SCRIB, ACAP2, LSR, SVIL, RCOR1, NAA30, ZMYND8, INTS3, MAPK14, ARID1A, SH2D4A, GTF3C2, MAPRE2, STOML2, NR2C2, ZZEF1, ZNHIT6, APEH, PREX2, MTFR1L, PDE8A, STRN3, NMT2, CAD, DDX55, EEF1D, CCZ1B, AKAP17A, TLE5, RBM26, SRGAP1, ARHGEF2, EMD, CCNY, TEX2, ATP2A2, PLEC, ZNRF1, S100A11, USF1, MDH1, HSPD1, RBM42, TAOK3, DDB2, RPL37, IWS1, ANKRD17, TAB2, CHD4, NUFIP2, DMAP1, NUCLEOLIN, SHROOM2, WAC, SEC24B, USP6, FAM91A1, GMPR2, MARCKS, CSTF3, CARHSP1, GOLM1, MOB1B, CLINT1, PPP1R12C, CCDC6, ZNF800, GGA3, CDS2, BAG6, PRPF31, SRSF9, GPALPP1, H1-3, ERBIN, NIBAN2, DENR, YWHAQ, VAMP8, EEF1B2, COPA, RBM5, HADHB, DMXL2, ANP32B, RAD18, SNIP1, ARHGAP36, PSIP1, DNAJC1, PRKRA, WDR77, ARHGEF16, GPRIN1, SMARCC1, PPL, NAF1, DBNL, AFF4, TRIM37, MAP7D3, TPD52L2, HNRNPD, PUM1, EHMT2, PLXDC2, WIPF2, ERBB2, SMG8, RNF31, EPS15, ING5, ZNF830, DNAJB1, PTPN1, DNM1, GIGYF1, KIF1B, SLBP, RGL2, GRK2, NUP155, RBL2, PFKM, AHNAK, ARK2N, CCP110, H1-0, WASHC2A, LMNB1, DDX3X, DHCR7, SIRT2, CASKIN2, CLK3, BRD9, XRN2, HNRNPAB, MATR3, ACBD5, PKM, VPS4A, MCM2, SPATS2L, DTNA, SART1, SFSWAP, MPHOSPH6, GREB1, ZKSCAN1, PALLD, ZNF687, JPT1, PTPN12, CHD6, USP36, BRAT1, EXOC4, GBF1, TMEM185A, PXN, BBX, MAP1S, ARFGEF3, NIPBL, WIPI2, AP3B1, RBM12B, OPLAH, NAP1L4, GTF2I, CDH1, PTTG1IP, SPAG9, ATP5F1B, RPS26, CCNYL1, ALKBH5, BRD3, PDLIM1, TBX2, PSMA5, ARFIP1, TOP1, RNF223, GPHN, SPTBN2, SERBP1, PPFIA3, STAU1, RPRD1B, AKAP11, BRD7, PKP3, TJP3, BAG3, NFATC2, MEPCE, FOXO3, LMNB2, SYAP1, RALY, PSEN1, MYO6, RAN, ESRP2, EZH2, MAP4K4, ZYX, PRPF3, SLC9A7, ESYT1, RAF1, PARD6B, WDR4, THOC1, NSD2, RCC1, MCMBP, KRT18, SPTAN1, YLPM1, SRRM1, TFIP11, TSC22D4, PEX14, SZRD1, SLC4A7, CRIP2, SYNRG, PKN1, SOS1, GABARAPL2, YBX1, UBAC1, TMX1, NASP, ELP1, PACS1, AMPD2, EEF1G, NOLC1, CERS2, SACK1B, ELAVL1, RSBN1L, PAN3, MARK2, FNBP4, OGFR, PI4K2A, ERC1, ISCU, OTUD7B, RBM25, BAIAP2, MPG, PBRM1, KMT2D, GLYR1, SRSF2, RABGEF1, ZC3HAV1, STUB1, CFL1, NEBL, SUPT5H, OSBP, NELFA, PKN2, EIF2AK2, CWC22, NSRP1, LBR, ALG3, KRI1, RIF1, FOXA1, ANLN, ARHGEF7, TMEM115, CTDP1, SLC43A2, CD44, SMG9, SEC23IP, EIF3A, VPS50, CHMP2B, WASHC1, ARID4A, NADK, ATP1A1, DDX46, EPN2, LSM12, SYNE2, CKAP4, MAP2K2, RALBP1, SYNPO2, ITGB1BP1, SAAL1, HMGA1, PPP6R3, MSH6, BCL9, SPEN, POLR2A, RBM15B, TBC1D1, MARCKSL1, CLASP2, SNX2, PNPO, NECTIN2, USP24, NOC2L, DLGAP4, MED13, MAP4, MYEF2, PTGES3, COIL, GPATCH4, GIGYF2, YRDC, PRKCD, EDC4, PFDN2, NUP210, OSBPL1A, LUC7L, NCBP1, ZNF592, ZC3H18, WDR44, SNW1, NELFE, NKRF, TJP1, IFNG, MINK1, NFATC2IP, PDPK1, SCAF8, C1orf226, DNAJA1, PRKAA1, MACF1, ENPP1, AP3D1, MYBBP1A, BRD4, PRKAA2, GRN, TAF4, RRP1B, S100A13, RPL31, ATP2B1, PARN, PRUNE1, RECQL5, NUMA1, CDKN2AIP, MLLT1, ARHGEF11, ATP13A1, CDC42EP4, TFRC, AHCTF1, HABP4, WFS1, BCL2L12, VPS13D, F11R, SRPK1, SHTN1, ARL6IP4, EHBP1L1, ARMC10, ADAM17, ZRANB2, FUNDC2, LENG8, PLCG1, HNRNPA2B1, CCDC86, TRIM3, PRRC2C, ETV3, SYTL4, PDLIM5, NOP56, ZNF609, SF3A1, PSMA1, IGF2R, PPM1H, DDX23, TMF1, SRSF4, MOCS3, CETN2, CANX, PACS2, CHRAC1, XRCC6, HACD3, KIF23, WBP11, SCML2, PSMD11, TAF12, SF3B2, TRIP12, LARP7, SSRP1, RBM27, HECTD4, NFKB1, TMPO, MYO9B, SNX17, KRT8, SGTA, STK39, NFKB2, MTDH, PSMA3, NFIC, LUZP1, MAP7, DHX16, DDX24, MLF2, BAZ1B, SF1, CLIP1, IQGAP1, ACACA, CNKSR1, FZD6, PEBP1, ZMYM2, SRRT, ARHGAP12, SYT7, MBD4, NUP35, SRSF6, METTL14, LACTB, TMCO1, HNRNPU, ARAF, PHF3, AKAP8L, TRIM24, EPS8L1, CXorf38, SKP1, CNOT12, SYTL2, EDC3, PAWR, GTF2F2, HNRNPC, CPNE3, NCOA3, DAXX, EVPL, STK26, ABCF1, DHX57, RB1, LRCH1, ZNF217, ILF3, DNAJC5, TMEM26, EML1, KIF20A, ABI1, HELZ, CCDC85C, IKBKB, XPO4, HSD17B4, PPIP5K2, RBBP6, RETREG3, DBR1, YTHDC1, MCRS1, BPTF, RAVER1, LPIN3, SLC44A2, UBE4B, RALGAPA2, PMVK, TSC2, PGR, RBM15, ZC3H4, MED12, ATRX, TBC1D5, SAMD1, SYMPK, PLEKHF2, TANC2, CLTC, EPPK1, DEPTOR, LSM14A, TEX264, C19orf33, CCDC9, EMSY, CCT4, EIF3B, WDR55, EPB41, CCNL1, IRS1, SASH1, SDE2, CUX1, GTF3C3, KIAA1143, CTTNBP2NL, ABL1, PPP1R7, ULK1, SET, OTUD4, RACGAP1, RBM17, CAMSAP2, BACC1, ERMP1, FASN, HNRNPM, MEN1, TARDBP, MAP3K11, TCEAL4, FKBP4, JUP, PI4KA, DCAF8, PPAN, KIF21A, RGPD3, RAB11FIP1, KTN1, MFF, PTPRA, ZC3H15, RPLP1, SGPP1, SDAD1, POLA1, DSP, TP53BP1, CCDC25, EPS8, ATN1, MTA1, PCF11, CIT, USP15, NAA38, BABAM1, CCDC137, TCOF1, PCYT1A, MACC1, GNAS, SLC7A2, NUDC, LLGL2, DNAJB2, MEF2D, LYAR, BMP2K, OSBPL10, GOLPH3L, SMC4, PLCB3, ZBTB7A, ARFGEF2, CTNNA1, MCM4, MIDEAS, FLII, HARS2, GLCCI1, DCP1B, PHC3, GSE1, EPB41L1, STIP1, EML4, HDAC2, PPP1R3D, ADGRG6, RAB1A, HNRNPL, PLCD3, USP34, CDK9, LASP1, CCAR2, ANP32D, NOP2, SACK1H, NMT1, ARHGAP17, MAPT, ZNF638, PDLIM2, FLNA, UBR4, SLC38A1, TRIP11, SLAIN2, LENG1, TDRD7, SRSF10, TOP2A, LAD1, PRRC2B, AJUBA, UFL1, KIF1C, ANK3, QSOX1, PPP4R3A, AKT1S1, NOL9, RRP15, TOP2B, HNRNPUL1, RAB7A, HEATR6, PDHA1, TAF6, NHERF1, MRPS28, SIRT1, AKTIP, TFAP2A, MAP4K5, SLC1A5, PPHLN1, FIP1L1, H2AX, ZCCHC8, CHTF18, PRPF40A, HMCES, BAZ2A, LMO7, PRPF38A, ASAP1, ZBTB21, RPL24, SETD5, TRIM28, ATXN7L3B, MKI67, GAPVD1, RSL1D1, PKP4, TERF2, GNA13, PRKD2, ACTL6A, DDX17, KLC3, BAZ1A, ADD1, UBL7, SPAG1, PDAP1, GTF3C1, ABI2, SRSF1, EIF4G2, CEP170B, KRT19, GOLIM4, DIP2B, NCBP3, SQSTM1, BICD2, WDHD1, UHRF1, CDK13, ARID4B, CEP170, ZNF703, PLPP6, ARFGAP1, ZSWIM8, REPS1, CDK12, SMC3, RPS6KA3, U2SURP, ATF7, RFC1, NSMCE3, HNRNPUL2, ZNF148, NANS, NUP88, KHDRBS1, UBTF, LIG3, UMPS, UNG, ARFGAP2, MAPK1, CTR9, TCF25, HIRIP3, FARP1, NPDC1, DYNC1LI1, ERC2, NCAPH, CPSF7, MISP, WEE1, HNRNPK, PTDSS1, BRIP1, MAP7D1, PI4KB, EIF4G3, DOCK6, GOLGA2, HID1, TPD52, HDAC1, HDGFL2, MBD3, SRP68, NUFIP1, MAGI1, RAB14, BCLAF1, LEMD3, PBXIP1, TJP2, RPS6KB2, CAMSAP3, FTSJ3, LEMD2, RMDN3, KPNA2, SNRNP200, RAPH1, CLK1, PGM2, EEF2K, HSPA5, NME1, STMN1, VCL, PGRMC1, TRIM25, FLCN, PRPF38B, SNTB2, CDK18, ALDOA, MGMT, TGOLN2, PHACTR4, PRCC, INPPL1, FOXP4, SMG1, BCAP31, RBMX, UBXN7, NAP1L1, COBLL1, STK3, SPTBN1, TEX10, DLGAP5, UGDH, HSPB1, TIMELESS, U2AF2, CTTN, PTPN2, CC2D1A, XPC, TRMT1, ZNF326, CLDN3, DPF2, HMGXB4, TRA2B, THRAP3, RBMX2, G3BP2, USP10, RCOR3, ITPR3, SETX, VAV2, LIMA1, SRSF3, SBF1, RBM12, STARD3NL, MYO18A, DCP1A, AKAP1, DNMT1, PSMD8, MYH10, CHAMP1, PSMD2, SNX1, LPIN2, DDX41, NDE1, RBSN, RARA, MED1, HADHA, NSUN2, FTH1, ANKLE2, GPATCH8, MDC1, UBAP1, DCAF5, PRKAB2, TBC1D9B, OCIAD1, EPS15L1, DCDC2, EEF2, LMNA, FAM133B, WDR26, INTS12, BRAP, HMGCS1, CD276, HTT, TERF2IP, CAP2, TBC1D9, H1-2, AKT1, DTNBP1, HSPH1, SCAMP3, ANKRD52, FNBP1, KANK2, THOC5, BOD1L1, POF1B, SIRT6, TTC7A, PIEZO1, MICALL2, ZFR, BCL3, TOM1, CGN, CD2BP2, RELA, LARP4, CAMK2B, ZC3HC1, IRF2BP1, SLTM, ANKS1A, AGAP1, AAAS, TRRAP, NUP214, ATXN2, CHAF1B, RALGAPB, MSL1, ZNF512B, MAST4, RPL14, VIRMA, SSH3, TLK2, SUPT16H, FLNB, FYTTD1, RBM14, COG5, CDKN1A, CHAF1A, ADAT1, PLEKHA7, ATG2B, ARID3A, SLC4A1AP, FLYWCH2, ZC3H14, CHLSN, EIF2B5, SRRM2, CLN6, ZC3H13, RNF213, DYRK1A, CAST, SPECC1L, ZFYVE19, ADAR, BORCS6, CIRSR, DLG1, HLCS, SON, ATXN1L, CPSF6, NAB2, MAGED2, SUGP1, RNPS1, GOLGA4, APC, THOC2, NOMO1, TPR, AKAP10, COPS8, RBM8A, CHD8, KAT7, ARPC5L, ATXN2L, PPIL4, PAXX, STK11IP, TUBA1B, LYN, HNRNPA3, SCLY, POLDIP2, RSBN1, GPRC5A, TRA2A, GPRC5C, YY1, ENAH, CTNND1, USP40, MOCS2, PHACTR2, ARL6IP6, TPRN, PNISR, RRM2, TFAM, NUP98, ERCC5, MPHOSPH8, H1-10, TRIM33, FAM234A, TJAP1, PPM1D, NOPCHAP1, EIF4ENIF1, CBX3, SAFB2, VASP, RAB10, ARHGEF5, PBDC1, GTF2F1, SRC, MPZL1, AAK1, HSP90AA1, PIK3C2A, STK10, HS1BP3, NCOR2, GOLM2, DOCK7, CAP1, NONO, KMT2B, PRP4K, KDM2B, HNRNPH1, HTATSF1, CTNNB1, USO1, MLPH, APIP, MAVS, PAK2, CDC42BPG, AKR7A2, TAOK1, CLN3, KIF13B, LIG1, BCL2L11, LYSMD2, NFYA, MARK3, PGAM1, CSRP1, ZNF629, NDRG2, MORC2, CD2AP, SEC16A, AIFM1, G3BP1, DENND1A, TLE3, TOPBP1, DDX21, TSLIG2, UCK1, LCK, RREB1, STRIP1, MON2, UCK2, MYH9, EXOC1, DKC1, ARHGAP8, PHF10, SAR1A, NAA10, WRNIP1, RAB12, SNRNP70
